Paper: PMC8651658
Source: Rummagene, which extracts columns of genes from supplementary tables. Genes are given as human symbols even where the study used another organism, and not in the table's order.

Column: 41467_2021_27318_MOESM7_ESM.xlsx-supplementary_dataset_S3_untrea-Unnamed_0
Caption: expression, and was the case for basal 1, secretory, goblet cells and ionocytes (Fig. **3**)  Supplementary Data 3
Genes (745): A4GALT, AASS, ABCF3, ABHD11, ACIN1, ACTB, ACTN4, ADAR, ADGRF1, ADH1C, ADNP, ADORA2B, AGR2, AGR3, AHCY, AKR1C1, AKR1C2, ALDH1A1, ALDH1A3, ALDH1L1, ANKMY1, ANKRD10, ANKRD66, ANXA1, ANXA11, ANXA2, ANXA3, ANXA5, ANXA8L1, AP3D1, APOO, APP, AQP3, AQP5, AREG, ARHGAP1, ARL2BP, ARL3, ARMCX6, ARPC1A, ARPIN, ASRGL1, ASS1, ATF6, ATOX1, ATP2A2, ATP5F1B, AZU1, B2M, BACE2, BAG1, BAIAP3, BCL2, BLOC1S1, BLTP2, BPIFA1, BPIFA2, BPIFB1, BSCL2, BTG1, BTG2, BTG3, C10orf95, C12orf75, C16orf89, C17orf58, C3, C6orf52, CACUL1, CALML3, CALR, CAMK2B, CAPN13, CAPN2, CAPNS1, CAPSL, CARS1, CBR1, CC2D2A, CCDC167, CCDC181, CCDC68, CCDC80, CCDC81, CCL14, CCN1, CCN2, CCND1, CCNO, CCSER2, CCT2, CCT5, CD164, CD24, CD44, CD55, CD59, CD74, CD82, CD9, CDC20B, CDC40, CDC42BPG, CDC50B, CDS1, CEACAM6, CENPK, CENPM, CEP131, CFAP43, CFAP45, CFAP97D2, CFB, CFD, CFDP1, CFH, CHCHD10, CHMP2B, CHMP4B, CHP2, CHST6, CHST9, CIB1, CKB, CKLF, CLDN1, CLDN11, CLDN3, CLIP1, CLK1, CLK3, CLTB, CLU, CMTM7, CNIH2, COG4, COL6A1, COMMD5, COPB1, CORO1B, COXFA4L3, CP, CPD, CPQ, CPSF1, CRIP1, CROCC, CROCC2, CRYM, CST3, CSTA, CSTB, CTSB, CTSD, CTSH, CUL9, CWC15, CXCL1, CXCL11, CXCL14, CXCL17, CXCL6, CYB5R3, CYBA, CYC1, CYP2F1, CYP4B1, CYSTM1, DALRD3, DAP, DCTN2, DDIT4, DDOST, DDX19A, DEFB1, DERL1, DESI2, DGUOK, DHRS3, DHRS7, DNAH10, DNAH11, DNAJA1, DNAJA4, DNAJB4, DNAJC15, DNAJC3, DNAJC8, DRC4, DSG2, DSP, DSTN, DUSP1, DUSP11, DUSP12, DUSP14, DUSP15, DYNLT2B, ECRG4, EEF1A1, EEF2, EFCAB12, EGFR, EGR1, EIF2B3, EIF2S1, EIF3H, EML1, ENO1, EPAS1, EPHX1, EPPIN, EPS8, ERGIC3, ERO1A, ERP44, ESPN, ETHE1, EXOSC3, EZR, F3, FAAP20, FABP5, FABP6, FAM107A, FAM131C, FAM3D, FARP1, FARSB, FASN, FAU, FBXO7, FKBP9, FMO2, FMO3, FOLR1, FOS, FRG1, FSD1L, FTH1, FUZ, G6PD, GALNT3, GAPDH, GATM, GET1, GGT7, GID8, GJB6, GK5, GLOD4, GLUL, GNAQ, GNB2, GNPTAB, GOLM1, GOT2, GPNMB, GSE1, GSN, GSTA1, GSTA2, H2AZ2, H2BC9, HACD3, HADHA, HARS1, HDGF, HDGFL2, HDLBP, HGS, HIP1, HLA-A, HLA-B, HLA-DRA, HLA-DRB1, HLA-E, HLA-F, HMGB1, HMGB2, HMGN2, HOPX, HPS5, HS3ST1, HSP90AA1, HSP90AB1, HSP90B1, HSPA1B, HSPA8, HSPB1, HSPD1, HSPH1, ID1, ID3, IDS, IER2, IER3, IFI16, IFI27, IFI6, IFITM1, IFITM10, IFITM2, IFITM3, IFT56, IGF1R, IGF2BP2, IGFBP2, IGFBP3, IGFBP5, IGFBP7, IL20RB, IL33, IRF2BP2, ISCU, ISOC2, IST1, ITGB1, ITM2B, ITPR2, ITPRID2, JADE1, JAG1, JUN, JUNB, KCTD5, KDM5A, KIF13B, KIF19, KIF3B, KITLG, KLF2, KLK11, KMT2A, KPNA2, KRIT1, KRT17, KRT18, KRT19, KRT23, KRT4, KRT6A, KRT7, KRT8, KRT81, KRT82, KRT83, LBH, LCN2, LDHA, LENG8, LGALS3BP, LGALS7, LGALS7B, LLGL2, LMNA, LONP1, LOXL4, LRBA, LRRC14, LRRC34, LRRC4, LRRFIP2, LTBP4, LTF, LTN1, LUC7L, LY6D, LY6E, LYPD2, LYRM2, MAGED2, MAN1A2, MAN2B2, MAP1B, MAP2K2, MB, MDH2, MED10, MED13L, METAP2, MGLL, MGRN1, MGST1, MICALL2, MIMS2, MMP10, MMP7, MPG, MPHOSPH8, MPZL2, MRPL10, MRPL34, MSLN, MSMB, MT-ND2, MT-ND3, MT-ND4, MT-ND6, MT1E, MT1F, MT1G, MT1M, MT1X, MT2A, MT3, MTFR2, MUC1, MUC16, MUC20, MUC4, MUC5AC, MUC5B, MYO15B, MYO5B, MYO6, MZT1, NACA, NANS, NAPG, NARS1, NAXE, NBN, NBPF1, NCOA4, NCOA7, NCOR1, NDRG1, NDUFS4, NEDD4L, NEK1, NELFCD, NELFE, NEMF, NFKBIA, NGFR, NGRN, NHERF2, NINJ1, NOL8, NOP10, NOS2, NR4A1, NRP2, NT5C3B, NTS, NUCB2, NUDT14, NUP58, NUPR1, OAT, OSBPL2, OSER1, OXLD1, P4HB, PABPC1, PACS2, PALM2AKAP2, PARK7, PCP4L1, PDCD6, PDCD6IP, PDE4B, PDE4DIP, PDIA3, PDK4, PDLIM1, PGK1, PHLDA2, PI3, PIAS3, PIGL, PIGO, PIK3R1, PKM, PLAAT3, PLAAT4, PLAC8, PLCG2, PLD3, PLEC, PLTP, PNPLA8, POLD4, POLR3F, POLR3G, PPP1R12B, PRDX1, PRDX5, PRKCSH, PROM1, PRP4K, PRRC2A, PRSS22, PRSS23, PSCA, PSMB4, PSMC1, PTGES, PTGES2, PTGES3, PTMA, PTMS, PTN, PTPRE, PUS7L, RAB11A, RAB27B, RABL6, RACK1, RAD54L2, RAMP2, RAP1A, RARRES1, RARRES2, RBM23, RDX, REC8, REL, REPIN1, REPS1, RGCC, RHAG, RHBDL2, RHOB, RLIM, RNF130, RNF39, RNF40, RPL10, RPL10A, RPL11, RPL12, RPL13, RPL13A, RPL14, RPL15, RPL18, RPL18A, RPL22L1, RPL27A, RPL28, RPL3, RPL30, RPL32, RPL35A, RPL36, RPL5, RPL6, RPL7A, RPL8, RPLP0, RPLP1, RPP30, RPS12, RPS15, RPS15A, RPS18, RPS19, RPS2, RPS24, RPS27, RPS3, RPS3A, RPS6, RPSA, RRM2B, RSPH4A, RSRC2, RTF1, RUFY1, S100A10, S100A11, S100A14, S100A16, S100A2, S100A4, S100A6, S100A8, S100A9, S100P, SAA1, SAA2, SAR1A, SAT1, SCAF1, SCG2, SCGB1A1, SCGB2A1, SCIN, SCOC, SCPEP1, SEC11C, SEC14L3, SEC23B, SEL1L, SELENBP1, SELENOM, SERINC1, SERPINA1, SERPINA3, SERPINB1, SERPINB3, SERPINB4, SERPINB6, SERPINF1, SET, SFXN3, SGK3, SH3BGRL3, SHISA5, SLC23A1, SLC25A24, SLC25A6, SLC26A2, SLC34A2, SLC41A1, SLC4A4, SLC6A14, SLC71A1, SLC7A2, SLPI, SLURP2, SMAGP, SMG5, SMIM26, SNRPC, SOD2, SON, SOX4, SPACA9, SPAG17, SPG11, SPRR1B, SPRR3, SRI, SRPK1, SRSF2, SSB, ST6GALNAC1, STEAP4, STING1, STK4, STOM, STOML3, STT3B, SUGP2, SULT2B1, SWAP70, SYT5, SYT8, TACSTD2, TAFA2, TAGLN, TAP1, TBC1D9, TBCA, TES, TFEB, TFF3, TGS1, THBS1, TIMM8B, TIMP1, TLK2, TMBIM6, TMC5, TMED4, TMEM178A, TMEM184A, TMEM213, TMEM232, TMEM45A, TMEM50A, TMEM60, TMEM98, TMPRSS11E, TMSB4X, TNC, TNFRSF21, TNFSF10, TNIP1, TOB1, TPM2, TPT1, TRAPPC3, TRIB2, TRIM25, TRIM27, TRIM41, TRIM47, TRIP12, TSC22D3, TSPAN5, TSPAN8, TTLL10, TUBA1B, TUBA4B, TUBB, TUBB2A, TUBB4B, TUSC3, TXN, TXNIP, TYW3, UBA1, UBAP1, UBB, UBC, UBD, UBE2E1, UBR1, UCP2, UGT1A6, UIMC1, UNC50, UPK1B, UQCR11, UQCRH, USP47, UTP3, VKORC1, VMO1, VPS26A, VPS51, WASF2, WDR77, WDR90, WFDC2, WLS, WNK2, WRAP53, XBP1, XPNPEP1, XPNPEP2, XRCC6, YIPF1, YWHAE, YWHAH, ZBTB5, ZFP36, ZFP91, ZG16B, ZNF451, ZRANB1

Column: 41467_2021_27318_MOESM7_ESM.xlsx-supplementary_dataset_S3_untrea-gene
Caption: expression, and was the case for basal 1, secretory, goblet cells and ionocytes (Fig. **3**)  Supplementary Data 3
Genes (727): A4GALT, AASS, ABCF3, ABHD11, ACIN1, ACTB, ACTN4, ADAR, ADGRF1, ADH1C, ADNP, ADORA2B, AGR2, AGR3, AHCY, AKR1C1, AKR1C2, ALDH1A1, ALDH1A3, ALDH1L1, ANKMY1, ANKRD10, ANKRD66, ANXA1, ANXA2, ANXA3, ANXA5, ANXA8L1, AP3D1, APOO, APP, AQP3, AQP5, AREG, ARHGAP1, ARL2BP, ARL3, ARMCX6, ARPC1A, ARPIN, ASRGL1, ASS1, ATF6, ATOX1, ATP2A2, ATP5F1B, AZU1, B2M, BACE2, BAG1, BAIAP3, BCL2, BLOC1S1, BLTP2, BPIFA1, BPIFA2, BPIFB1, BSCL2, BTG1, BTG2, BTG3, C10orf95, C12orf75, C16orf89, C17orf58, C3, C6orf52, CACUL1, CALML3, CALR, CAMK2B, CAPN13, CAPN2, CAPNS1, CAPSL, CARS1, CBR1, CC2D2A, CCDC167, CCDC181, CCDC68, CCDC80, CCDC81, CCN1, CCN2, CCND1, CCNO, CCSER2, CCT2, CCT5, CD164, CD24, CD44, CD55, CD59, CD74, CD9, CDC20B, CDC40, CDC42BPG, CDC50B, CDS1, CEACAM6, CENPK, CENPM, CEP131, CFAP43, CFAP45, CFAP97D2, CFB, CFD, CFDP1, CFH, CHCHD10, CHMP2B, CHMP4B, CHP2, CHST6, CHST9, CIB1, CKB, CLDN1, CLDN3, CLIP1, CLK1, CLK3, CLTB, CLU, CMTM7, CNIH2, COG4, COL6A1, COMMD5, COPB1, CORO1B, COXFA4L3, CP, CPD, CPQ, CPSF1, CRIP1, CROCC, CROCC2, CRYM, CST3, CSTA, CSTB, CTSB, CTSD, CTSH, CUL9, CWC15, CXCL1, CXCL14, CXCL17, CXCL6, CYB5R3, CYBA, CYC1, CYP2F1, CYP4B1, CYSTM1, DALRD3, DAP, DCTN2, DDIT4, DDOST, DDX19A, DEFB1, DERL1, DESI2, DGUOK, DHRS3, DHRS7, DNAH10, DNAH11, DNAJA1, DNAJA4, DNAJB4, DNAJC15, DNAJC3, DNAJC8, DRC4, DSG2, DSP, DSTN, DUSP1, DYNLT2B, ECRG4, EEF1A1, EEF2, EFCAB12, EGFR, EGR1, EIF2B3, EIF2S1, EIF3H, EML1, ENO1, EPAS1, EPHX1, EPPIN, EPS8, ERGIC3, ERO1A, ERP44, ESPN, ETHE1, EXOSC3, EZR, F3, FAAP20, FABP5, FABP6, FAM107A, FAM131C, FAM3D, FARP1, FARSB, FASN, FAU, FBXO7, FKBP9, FMO2, FMO3, FOLR1, FOS, FRG1, FSD1L, FTH1, FUZ, G6PD, GALNT3, GAPDH, GATM, GET1, GGT7, GID8, GJB6, GK5, GLOD4, GLUL, GNAQ, GNB2, GNPTAB, GOLM1, GOT2, GPNMB, GSE1, GSN, GSTA1, GSTA2, H2AZ2, H2BC9, HACD3, HADHA, HARS1, HDGF, HDGFL2, HDLBP, HGS, HIP1, HLA-A, HLA-B, HLA-DRA, HLA-DRB1, HLA-E, HLA-F, HMGB1, HMGB2, HMGN2, HOPX, HPS5, HS3ST1, HSP90AA1, HSP90AB1, HSP90B1, HSPA1B, HSPA8, HSPB1, HSPD1, HSPH1, ID1, ID3, IDS, IER2, IER3, IFI16, IFI27, IFI6, IFITM1, IFITM10, IFITM2, IFITM3, IFT56, IGF1R, IGF2BP2, IGFBP2, IGFBP3, IGFBP5, IGFBP7, IL20RB, IL33, IRF2BP2, ISCU, ISOC2, IST1, ITGB1, ITM2B, ITPR2, ITPRID2, JADE1, JAG1, JUN, JUNB, KCTD5, KDM5A, KIF13B, KIF19, KIF3B, KITLG, KLF2, KLK11, KMT2A, KPNA2, KRIT1, KRT17, KRT18, KRT19, KRT23, KRT4, KRT6A, KRT7, KRT8, LBH, LCN2, LDHA, LENG8, LGALS3BP, LGALS7, LGALS7B, LLGL2, LMNA, LONP1, LOXL4, LRBA, LRRC14, LRRC34, LRRC4, LRRFIP2, LTBP4, LTF, LTN1, LUC7L, LY6D, LY6E, LYPD2, LYRM2, MAGED2, MAN1A2, MAN2B2, MAP1B, MAP2K2, MB, MDH2, MED10, MED13L, METAP2, MGLL, MGRN1, MGST1, MICALL2, MIMS2, MMP10, MMP7, MPG, MPHOSPH8, MPZL2, MRPL10, MRPL34, MSLN, MSMB, MT-ND2, MT-ND3, MT-ND4, MT-ND6, MT1E, MT1F, MT1G, MT1M, MT1X, MT2A, MT3, MTFR2, MUC1, MUC16, MUC20, MUC4, MUC5AC, MUC5B, MYO15B, MYO5B, MYO6, MZT1, NACA, NANS, NAPG, NARS1, NAXE, NBN, NBPF1, NCOA4, NCOA7, NCOR1, NDRG1, NDUFS4, NEDD4L, NEK1, NELFCD, NELFE, NEMF, NFKBIA, NGFR, NGRN, NHERF2, NINJ1, NOL8, NOP10, NOS2, NR4A1, NRP2, NT5C3B, NTS, NUCB2, NUDT14, NUP58, NUPR1, OAT, OSBPL2, OSER1, OXLD1, P4HB, PABPC1, PACS2, PALM2AKAP2, PARK7, PCP4L1, PDCD6, PDCD6IP, PDE4B, PDE4DIP, PDIA3, PDK4, PDLIM1, PGK1, PHLDA2, PI3, PIAS3, PIGL, PIGO, PIK3R1, PKM, PLAAT3, PLAAT4, PLAC8, PLCG2, PLD3, PLEC, PLTP, PNPLA8, POLD4, PPP1R12B, PRDX1, PRDX5, PRKCSH, PROM1, PRP4K, PRRC2A, PRSS22, PRSS23, PSCA, PSMB4, PSMC1, PTGES, PTGES3, PTMA, PTMS, PTN, PTPRE, PUS7L, RAB11A, RAB27B, RABL6, RACK1, RAD54L2, RAMP2, RAP1A, RARRES1, RARRES2, RBM23, RDX, REC8, REL, REPIN1, REPS1, RGCC, RHBDL2, RHOB, RLIM, RNF130, RNF39, RNF40, RPL10, RPL10A, RPL11, RPL12, RPL13, RPL13A, RPL14, RPL15, RPL18, RPL18A, RPL22L1, RPL27A, RPL28, RPL3, RPL30, RPL32, RPL35A, RPL36, RPL5, RPL6, RPL7A, RPL8, RPLP0, RPLP1, RPP30, RPS12, RPS15, RPS15A, RPS18, RPS19, RPS2, RPS24, RPS27, RPS3, RPS3A, RPS6, RPSA, RRM2B, RSPH4A, RSRC2, RTF1, RUFY1, S100A10, S100A11, S100A14, S100A16, S100A2, S100A4, S100A6, S100A8, S100A9, S100P, SAA1, SAA2, SAR1A, SAT1, SCAF1, SCG2, SCGB1A1, SCGB2A1, SCIN, SCOC, SCPEP1, SEC11C, SEC14L3, SEC23B, SEL1L, SELENBP1, SELENOM, SERINC1, SERPINA1, SERPINA3, SERPINB1, SERPINB3, SERPINB4, SERPINB6, SERPINF1, SET, SFXN3, SGK3, SH3BGRL3, SHISA5, SLC23A1, SLC25A24, SLC25A6, SLC26A2, SLC34A2, SLC41A1, SLC4A4, SLC6A14, SLC71A1, SLC7A2, SLPI, SLURP2, SMAGP, SMG5, SMIM26, SNRPC, SOD2, SON, SOX4, SPACA9, SPAG17, SPG11, SPRR1B, SPRR3, SRI, SRPK1, SRSF2, SSB, ST6GALNAC1, STEAP4, STING1, STK4, STOM, STOML3, STT3B, SUGP2, SULT2B1, SWAP70, SYT5, SYT8, TACSTD2, TAFA2, TAGLN, TAP1, TBC1D9, TBCA, TES, TFEB, TFF3, TGS1, THBS1, TIMM8B, TIMP1, TLK2, TMBIM6, TMC5, TMED4, TMEM178A, TMEM184A, TMEM213, TMEM232, TMEM45A, TMEM50A, TMEM60, TMEM98, TMPRSS11E, TMSB4X, TNC, TNFRSF21, TNFSF10, TNIP1, TOB1, TPM2, TPT1, TRAPPC3, TRIB2, TRIM25, TRIM27, TRIM41, TRIM47, TRIP12, TSC22D3, TSPAN5, TSPAN8, TTLL10, TUBA1B, TUBA4B, TUBB, TUBB2A, TUBB4B, TUSC3, TXN, TXNIP, TYW3, UBA1, UBAP1, UBB, UBC, UBD, UBE2E1, UBR1, UCP2, UGT1A6, UIMC1, UNC50, UPK1B, UQCR11, UQCRH, USP47, UTP3, VKORC1, VMO1, VPS26A, VPS51, WASF2, WDR77, WDR90, WFDC2, WLS, WNK2, WRAP53, XBP1, XPNPEP1, XRCC6, YIPF1, YWHAE, YWHAH, ZBTB5, ZFP36, ZFP91, ZG16B, ZNF451, ZRANB1

Column: 41467_2021_27318_MOESM9_ESM.xlsx-Sig_increase_P_0_05-Gene_names
Caption: proteins including viral proteins such as S, M, N, ORF1AB, ORF3A and ORF8 (Fig. **5**)  Supplementary Data 5
Genes (54): ADAR, CKAP4, CMPK2, CNTRL, DDX60, DTX3L, EIF2AK2, EPSTI1, FASTKD2, GBP1, HELZ2, HERC6, HK2, HMGCS1, HOOK3, HSPA5, IDO1, IFI35, IFIT1, IFIT2, IFIT3, IFIT5, IRF9, ISG15, LDLR, LGALS9, MX1, MX2, OAS1, OAS2, OAS3, PARP9, PDIA6, PLSCR1, PML, RIGI, RNF213, SAMD9, SNX33, SP110, SQSTM1, STAT1, STAT2, SWAP70, TAP1, TAP2, TAPBP, TRIM22, TRIM25, TRRAP, TTC39B, TYMP, UBE2L6, WARS1

Column: 41467_2021_27318_MOESM9_ESM.xlsx-Sig_decrease_P_0_05-Gene_names
Caption: proteins including viral proteins such as S, M, N, ORF1AB, ORF3A and ORF8 (Fig. **5**)  Supplementary Data 5
Genes (122): ABCA13, ADD1, AKAP8L, ALCAM, ANXA7, ARHGAP12, ARHGAP39, ARL3, ATP2A2, BBS2, BLVRA, BROX, C2CD2L, CALML4, CDH1, CDHR3, CDKN1B, CELSR1, CEP57, CFAP298, CFAP97, CFDP1, CHL1, CHMP1B, CHMP2A, CHST9, CLN5, CLSTN1, CLU, CP, CRIP1, CST3, CTNNA1, CTNNB1, CTSD, CWC15, CXADR, CXCL1, CYP4B1, DCPH1, DHX57, DNAAF3, DNAAF8, DUSP14, EDC4, ELOB, EMG1, ENPP4, EPCAM, ERCC2, EXPH5, EYA2, F11R, FAM169A, FAM81B, GCSH, GOLM1, HTT, IFT70A, IGF2R, IGFBP2, IGFBP7, IK, KLK11, LRATD2, LRRC46, LY75, MIPEP, MRPL48, MSH3, NCBP3, NEMF, NMNAT1, PAF1, PDCD4, PIGR, PIH1D2, PLD3, PLEKHS1, POLR2A, PPIE, PRPF38A, PTPN6, PTPRF, PTPRK, QSOX1, QTRT1, RABL6, RFX2, ROPN1L, RPS6KA5, SDC4, SERF2, SERPINA1, SERPINF1, SHROOM3, SNAP23, SON, SPART, SRCIN1, SRRM2, STAM2, STRBP, TC2N, TGOLN2, TLR3, TMPRSS2, TOM1, TP53BP1, TRMT1L, TSC22D4, TUBGCP2, UBE2D3, UBL3, UBL5, UBXN10, UBXN6, VANGL1, VPS13C, VPS53, WRAP53, ZBBX

Column: 41467_2021_27318_MOESM9_ESM.xlsx-Heat_map-Gene_names
Caption: proteins including viral proteins such as S, M, N, ORF1AB, ORF3A and ORF8 (Fig. **5**)  Supplementary Data 5
Genes (81): ALCAM, ARHGAP39, CALML4, CDH1, CDHR3, CDKN1B, CHL1, CHST9, CLSTN1, CLU, CMPK2, CNTRL, CP, CRIP1, CST3, CXCL1, CYP4B1, DDX60, DNAAF3, DNAAF8, EIF2AK2, EPSTI1, EYA2, FAM81B, FASTKD2, GBP1, GCSH, HELZ2, HERC6, HK2, HMGCS1, HOOK3, IDO1, IFI35, IFIT1, IFIT2, IFIT3, IFIT5, IGFBP2, IGFBP7, IRF9, ISG15, KLK11, LDLR, LGALS9, LRRC46, MX1, MX2, NMNAT1, OAS1, OAS2, OAS3, PARP9, PDCD4, PIGR, PLSCR1, PTPRF, RIGI, RNF213, ROPN1L, SAMD9, SDC4, SERF2, SERPINA1, SERPINF1, SHROOM3, SNX33, SP110, SQSTM1, STAT1, STAT2, TAPBP, TGOLN2, TMPRSS2, TRRAP, TTC39B, TYMP, UBE2L6, UBL3, WARS1, WRAP53
